Paper: PMC5768647
Gene lists read by software from the paper's tables and supplementary files (Rummagene). Names were converted to human gene symbols, whatever the organism studied; row order is not kept.

Column: DataSheet1.XLSX-H_Sig_RRA-Unnamed_0
Caption: Firth's logistic (FL) regression identified 2,427, **1**  Click here for additional data file
Genes (1212): A2ML1, A4GALT, ABCC12, ABCD2, ABI2, ACADSB, ACLY, ACSL6, ACTN2, ACTR10, ACTR3B, ACVRL1, ADAM23, ADAM33, ADAMTS2, ADAT1, ADAT2, ADGRG3, ADSS2, ADTRP, AEN, AFG3L2, AGBL4, AGFG2, AGK, AGTPBP1, AHSA1, AK1, AKAP6, AKNA, AKR1C1, AKR1C2, ALDH1A1, ALDH1A3, ALOX15B, AMN1, ANAPC16, ANGPT2, ANK2, ANK3, ANKRD36C, ANKRD37, ANO2, ANPEP, ANXA3, AP1S3, AP3M2, AP4S1, APOL1, APP, AQP11, AREL1, ARHGAP20, ARHGAP45, ARHGDIB, ARHGEF19, ARID5A, ARK2C, ARL4C, ARL6IP4, ARMC2, ARMCX3, ARMCX4, ARPC1B, ARPP19, ASTE1, ATAD1, ATF4, ATG16L1, ATL1, ATOH8, ATP1B1, ATP2A2, ATP2B1, ATP2B2, ATP6V0E1, ATP6V1A, ATP6V1G2, ATP8A2, ATP9A, ATR, ATRN, ATXN7L3B, AUP1, BACE2, BAG3, BANP, BARX1, BBS5, BCAR3, BCAT2, BCL3, BCL6, BEND6, BICRAL, BMPER, BPNT2, BRCC3, BRI3, BRI3BP, BSG, BTG1, C17orf67, C1QA, C2CD2, C3AR1, C3orf49, C5AR1, C5orf22, C9orf78, CA10, CALM1, CALML4, CALN1, CAMK2D, CAMK4, CAMKK2, CAMTA1, CAP2, CAPN2, CAPRIN2, CARD16, CARD6, CARD9, CASP1, CASP4, CASP7, CBLN4, CCDC102A, CCDC148, CCDC160, CCDC188, CCDC9, CCKAR, CCN4, CCNA2, CCND3, CCSER2, CD200, CD37, CD4, CD40, CD47, CD63, CD7, CD74, CD99, CDA, CDC26, CDC42, CDC42EP4, CDH12, CDH8, CDK14, CDK2, CDK2AP2, CDKL5, CDKN2C, CEBPB, CEBPD, CEP41, CEP68, CEP83, CERS1, CES2, CFAP263, CFAP61, CFB, CFD, CGAS, CHEK2, CHIC2, CHML, CHMP3, CHORDC1, CHRM2, CHSY1, CIP2A, CKS2, CLASP2, CLCC1, CLCN3, CLDN16, CLDN5, CLDN7, CLEC18A, CLEC1A, CLEC2B, CLIC1, CLIC2, CLTC, CLU, CMTM3, COA7, COG1, COL19A1, COLGALT1, COQ6, COX10, COX11, COX15, COX18, COXFA4L2, CRPPA, CRYM, CSAG1, CSF1, CSRNP1, CSTB, CTF1, CXCL16, CXCL6, CXCR1, CXCR4, CYBA, CYRIA, CYRIB, CYSTM1, DBI, DCAF12, DCAF16, DCAF4L1, DCLK1, DDAH2, DDHD1, DDHD2, DDIT4, DDIT4L, DDX1, DEDD, DGKI, DHRS3, DHRS4, DHX33, DHX57, DIABLO, DIRAS2, DLG2, DLGAP1, DMAC2L, DMRTC1B, DMXL2, DNAAF9, DNAJB1, DNAJC16, DNAJC18, DNAJC27, DNAJC6, DNM1L, DNM3, DOCK3, DOCK6, DOK1, DOLK, DOP1A, DOP1B, DPP4, DPP9, DRAM1, DSE, DTWD2, DTX2, DYNC1I1, DYNC1LI1, DZANK1, E2F4, EAF1, EBI3, ECHDC3, EFCAB6, EFNA4, EFNB1, EIF4E, EIF4E3, EIF4EBP1, EIF4G3, EIF4H, ELF4, ELMOD1, ELOVL6, EML6, EMP3, EMX2, ENOPH1, ENTPD3, ENTREP1, EPB41L3, EPHA2, EPHA3, EPHA5, EPHB4, EPOR, EPS15, ERC2, ERICH6B, ESAM, EVA1B, EVC2, EXOC1, EXOC6, EXOC6B, EXOC8, EXOG, EYA2, EZR, F10, F11R, FAM107A, FAM131B, FAM167B, FAM43A, FAM86B2, FAM89A, FANCE, FBL, FBLN1, FBLN7, FBXO16, FBXO9, FBXW2, FCGRT, FES, FGF13, FGF17, FGR, FHIP1B, FKBP5, FKTN, FLT3LG, FNDC11, FOCAD, FOXD1, FOXD4L1, FOXF1, FOXF2, FOXJ3, FRAT2, FRMPD4, FSTL5, FTO, FXYD3, FXYD5, FYN, FZD2, FZD9, G0S2, G3BP2, GABRA1, GABRB2, GABRE, GABRG3, GABRR2, GAD2, GAGE10, GALM, GALNT11, GARNL3, GAS1, GAS7, GCNA, GDA, GDAP1, GEM, GFM1, GFPT2, GIMAP1, GIMAP2, GIMAP5, GJA4, GLCE, GLI1, GMFG, GNPTAB, GNRH1, GOLT1B, GPCPD1, GPER1, GPHN, GPR158, GPR4, GPR61, GPRASP1, GPRASP2, GPSM3, GPX1, GRIK2, GRIN2B, GRN, GRTP1, GSDMD, GSK3B, GSR, GSTA4, GTF2E2, GTF2H5, GVQW3, GYPC, GZMM, HACE1, HACL1, HAND1, HAPLN1, HAUS8, HCLS1, HCN1, HCRTR1, HDGF, HDHD2, HEBP2, HECW1, HECW2, HERC1, HERPUD1, HES7, HHEX, HHLA2, HIF3A, HIGD1B, HIVEP2, HK3, HLA-B, HLA-DRB1, HLCS, HLX, HMG20A, HMGCS1, HMGN5, HMOX1, HOXC10, HP, HR, HS6ST2, HSBP1L1, HSD11B2, HSD17B7, HSD3B7, HSPA1A, HSPA1B, HSPA1L, HSPA6, HSPB1, HSPB2, HSPB9, HTR2C, HVCN1, HYAL1, HYAL2, IARS1, ICA1L, ICAM2, ID3, IER2, IFITM5, IFT52, IFT54, IGFBPL1, IKZF1, IL15RA, IL17RB, IL17REL, IL18, IL2RG, IL4R, IL6R, ING1, INPP5D, INPP5F, INPPL1, IRAK3, IRF1, IRF3, IRF7, ISYNA1, ITFG1, ITGA10, ITGB5, ITPKB, ITPRIP, JMJD6, KANK2, KAT8, KATNAL1, KCNE4, KCNH1, KCNJ15, KCNQ3, KCNQ5, KHDRBS2, KIF21A, KIF3A, KIFAP3, KIRREL2, KLF15, KLHL14, KLHL42, KLHL6, KRABD5, KRT5, L2HGDH, LAMB2, LAMP3, LANCL1, LANCL2, LAPTM4A, LAPTM4B, LARP4B, LATS2, LCN10, LCN6, LEF1, LETMD1, LGI2, LHX2, LMLN, LNPK, LONP2, LPO, LRP10, LRP12, LRPPRC, LRRC3, LRRC32, LRRC42, LRRC49, LRRC8B, LRRTM3, LSM10, LSMEM1, LTBR, LY6G6C, LY96, LYRM7, MACROD1, MAD2L2, MAF, MAF1, MAFF, MAGEA12, MAGI3, MAK16, MAL2, MAP1B, MAP2K3, MAPK8, MAPK9, MAPKAPK2, MAPRE2, MARCHF3, MAS1, MASP2, MAX, MBTPS2, MCL1, MCM4, MDFI, MDH1, MED14, MED26, MED7, METRNL, METTL18, METTL2A, METTL8, MEX3A, MFN1, MFSD6, MGAT1, MICB, MIER2, MIGA1, MKNK2, MLKL, MLPH, MMP9, MNX1, MOB3A, MOB3C, MPIG6B, MPPED2, MPZ, MPZL2, MRAS, MRPL18, MRPL30, MRPS16, MRPS27, MRPS30, MRPS6, MS4A6A, MSH2, MSTO1, MSX1, MT1E, MT1F, MT1G, MT1M, MT2A, MTBP, MTCH2, MTMR4, MTMR7, MTMR9, MTPN, MTR, MUC1, MYCBP2, MYL12A, MYLK2, MYO1F, MYO5A, MYT1L, NAALADL1, NAGS, NALCN, NANOS1, NAP1L5, NAPB, NARS1, NAV3, NBEA, NCALD, NCF1, NCF4, NCR3LG1, NDFIP1, NDRG4, NDUFS1, NECAP1, NECTIN2, NEDD4, NEK10, NELFA, NEMP2, NETO2, NEU3, NEUROD6, NFATC4, NFE2, NFIL3, NFKB2, NFKBIA, NICN1, NID1, NINJ1, NIPSNAP1, NKX2-5, NLN, NMNAT2, NOS3, NOVA1, NPC1L1, NR1H3, NRCAM, NREP, NRIP3, NRN1, NRSN1, NRXN3, NTN4, NTPCR, NUAK1, NUP155, NUP93, NUPR1, NUTM2A, NUTM2D, NXN, NXPH2, NXT1, ODAD3, OLFM3, OPA1, OPCML, ORC3, OSBPL3, OTOGL, OTOS, OTP, OTULIN, OXR1, P2RY8, P3H2, P4HA1, P4HA2, PACSIN2, PAFAH1B1, PAFAH1B3, PAK1, PARD3, PARVG, PAX7, PBXIP1, PCBD1, PCDHA1, PCDHAC1, PCDHAC2, PCGF1, PCLO, PCOLCE, PCP4L1, PCSK1, PCYOX1L, PDE1A, PDGFRB, PDGFRL, PEAR1, PEG3, PER1, PERP, PFN2, PGF, PGGHG, PHETA1, PHF21B, PHF7, PHLDB3, PHYHD1, PIAS2, PIK3R5, PITX1, PJA2, PLA1A, PLAA, PLAUR, PLCB1, PLCB3, PLCD1, PLCL2, PLEKHB2, PLEKHO2, PLIN2, PLIN5, PLOD1, PLPP5, PLPP6, PLPPR4, PMF1-BGLAP, PMS2, PNP, PNPO, PNRC1, PODN, PODXL, POLDIP3, POLR1H, POLR2H, POLR2J, POLR3B, POP1, POU4F2, PPBP, PPEF1, PPIC, PPM1E, PPM1H, PPM1L, PPM1N, PPP1CC, PPP1R12B, PPP1R13L, PPP1R18, PPP1R3B, PPP2R2B, PPP3CB, PRCP, PRDM2, PREPL, PRICKLE3, PRKCB, PRKCE, PRKD2, PRLHR, PRMT2IP, PRMT6, PROSER2, PRPS1, PRRG4, PRUNE2, PRX, PSMB2, PSPC1, PTBP1, PTCD2, PTH1R, PTPRN2, PTPRR, PTTG1IP, PUS3, PXDC1, PXN, PYROXD1, RAB13, RAB20, RAB24, RAB29, RAB32, RAB3B, RAB3C, RAB3IL1, RAB40A, RAB41, RAB6A, RAB9B, RACK1, RAD51D, RAMP1, RANBP17, RAP1GDS1, RASGRF1, RASGRP1, RASGRP4, RASSF1, RBFOX1, RBFOX2, RBM17, RBM38, RBM45, RBM47, RBMS2, RBSN, RCAN2, RCC1, RCN3, RELA, REP15, REPS1, REPS2, RFC3, RFX2, RGS4, RGS7, RGS8, RGS9BP, RHBDF2, RHO, RHOC, RHOQ, RIC3, RILPL2, RIMS1, RIN3, RINT1, RIPOR3, RIT1, RNASE6, RNASEH2C, RNASET2, RNF135, RNF14, RNF170, RNF7, RNMT, ROBO2, RPGRIP1L, RPH3A, RPL13, RPL13A, RPL18A, RPL27, RPL34, RPL36, RPL8, RPLP1, RPS11, RPS16, RPS17, RPS3, RPS8, RREB1, RSAD1, RSPH3, RSRC1, RTCA, RTN4, RUFY1, RUFY2, RUFY3, RUNX3, RUSF1, RWDD2B, RYR2, S100A11, S100A12, S100A4, S100A6, S100A7, S1PR3, SAFB2, SAMD12, SAMHD1, SANBR, SASH1, SAT1, SBNO2, SCFD2, SCLT1, SCN2A, SCN2B, SCN8A, SCOC, SCRN3, SDAD1, SDHC, SEC61A2, SEH1L, SELENBP1, SEMA3E, SEMA3F, SERAC1, SERF2, SERINC3, SERPINH1, SERTAD1, SERTAD3, SERTAD4, SESN2, SFXN2, SGIP1, SGTB, SH2D3A, SH2D4A, SH3TC1, SHOX2, SIAH3, SIPA1, SIRPB2, SIRT5, SIX4, SLA, SLC15A3, SLC16A14, SLC19A3, SLC23A2, SLC24A2, SLC25A15, SLC25A16, SLC25A40, SLC25A48, SLC30A9, SLC32A1, SLC35B4, SLC37A3, SLC38A2, SLC39A10, SLC39A12, SLC39A9, SLC3A2, SLC43A1, SLC43A3, SLC4A11, SLC4A8, SLC50A1, SLC52A3, SLC5A3, SLC6A12, SLC6A13, SLC6A5, SLC7A14, SLC7A2, SLC7A9, SLC8A3, SLCO4A1, SLFN11, SLITRK1, SMAGP, SMCO4, SMIM10L2A, SMIM14, SMIM17, SMIM3, SMOX, SMPD2, SMTN, SNAP23, SNAP25, SNRPA, SNX4, SOAT1, SOCS3, SORCS3, SORL1, SOX2, SPAG5, SPATA31H1, SPDYE3, SPECC1L, SPG21, SPHKAP, SPINK8, SPMIP10, SPR, SQOR, SRARP, SRD5A1, SRGN, SRPX2, ST6GAL2, STAM, STAMBPL1, STARD10, STARD8, STAU2, STEEP1, STIP1, STK38, STOX2, STS, STX11, STXBP2, STXBP5L, SUCLA2, SV2B, SVOP, SWAP70, SYK, SYNJ1, SYT1, SYT11, SYTL4, SZRD1, TAB3, TAF3, TAGLN2, TAL1, TAP1, TARBP1, TASP1, TBC1D2B, TBC1D9, TBX15, TBX3, TBX6, TBXAS1, TCEA3, TCEAL9, TCF15, TCF7L1, TCIRG1, TCP11L1, TDRKH, TEAD2, TECTA, TENM3, TENT5A, TENT5C, TES, TFCP2, TGFB1, TGFBR3, TGIF1, TGIF2, THNSL1, TIMM23B, TIMM8A, TLE1, TLE3, TLR2, TLR5, TLR8, TM4SF1, TM4SF18, TMC8, TMEFF1, TMEM100, TMEM121B, TMEM150A, TMEM169, TMEM176A, TMEM176B, TMEM213, TMEM44, TMEM71, TMEM86A, TMEM92, TMOD2, TMT1A, TMT1B, TMX4, TNFRSF10A, TNFRSF10B, TNFRSF10D, TNFRSF12A, TNFRSF1A, TNFRSF1B, TNIP2, TOMM20, TOMM70, TOR4A, TOX4, TP53I3, TPD52L1, TPST2, TPT1, TRAM1L1, TRAPPC13, TRIM36, TRIM37, TRIM4, TRIM44, TRIM45, TRIM5, TRIM66, TRIM67, TRIM8, TRIM9, TRIP10, TRIP4, TRMT112, TRMT9B, TRPC1, TSC22D3, TSPO, TSPYL5, TTC3, TTC38, TUBA1C, TUBAL3, TXNDC9, TYROBP, TYRP1, UBALD2, UBAP1, UBE2N, UBLCP1, UBP1, UBTD1, UCHL5, UCK2, UCN2, UIMC1, ULK2, UNC119, UNC79, UNC80, UNG, UQCC1, UQCC3, USF2, USP13, UST, UXT, VAMP5, VAPB, VASN, VASP, VAT1, VENTX, VEZT, VMO1, VPS41, VPS50, VPS8, VSIR, VSNL1, VTA1, VWC2, WBP1L, WDR12, WDR31, WDR45, WDR47, WDR7, WDR77, WDR88, WNT1, WNT6, XKR4, YWHAB, YWHAZ, ZC3H12A, ZDHHC23, ZFP2, ZFP28, ZFP36L2, ZFP69B, ZKSCAN4, ZKSCAN7, ZMYND8, ZNF132, ZNF135, ZNF136, ZNF169, ZNF222, ZNF233, ZNF236, ZNF25, ZNF26, ZNF334, ZNF382, ZNF385D, ZNF395, ZNF418, ZNF438, ZNF441, ZNF449, ZNF470, ZNF484, ZNF511, ZNF544, ZNF554, ZNF587, ZNF596, ZNF69, ZNF768, ZNF780B, ZNF782, ZNF839, ZNF843, ZNF860, ZRSR2, ZSCAN1, ZYG11B

Column: DataSheet1.XLSX-H_Sig_RRA-Symbol
Caption: Firth's logistic (FL) regression identified 2,427, **1**  Click here for additional data file
Genes (1187): A2ML1, A4GALT, ABCC12, ABCD2, ABI2, ACADSB, ACLY, ACSL6, ACTN2, ACTR10, ACTR3B, ACVRL1, ADAM23, ADAM33, ADAMTS2, ADAT1, ADAT2, ADGRG3, ADSS2, ADTRP, AEN, AFG3L2, AGBL4, AGFG2, AGTPBP1, AHSA1, AK1, AKAP6, AKNA, AKR1C1, AKR1C2, ALDH1A1, ALDH1A3, ALOX15B, AMN1, ANAPC16, ANGPT2, ANK2, ANK3, ANKRD36C, ANKRD37, ANO2, ANPEP, ANXA3, AP1S3, AP3M2, AP4S1, APOL1, APP, AQP11, AREL1, ARHGAP20, ARHGAP45, ARHGDIB, ARHGEF19, ARID5A, ARK2C, ARL4C, ARL6IP4, ARMC2, ARMCX3, ARMCX4, ARPC1B, ARPP19, ASTE1, ATAD1, ATF4, ATG16L1, ATL1, ATOH8, ATP1B1, ATP2A2, ATP2B1, ATP2B2, ATP6V0E1, ATP6V1A, ATP8A2, ATP9A, ATR, ATRN, ATXN7L3B, AUP1, BACE2, BAG3, BANP, BARX1, BBS5, BCAR3, BCAT2, BCL3, BCL6, BEND6, BICRAL, BMPER, BPNT2, BRCC3, BRI3, BRI3BP, BSG, BTG1, C17orf67, C1QA, C2CD2, C3AR1, C3orf49, C5AR1, C5orf22, C9orf78, CA10, CALM1, CALML4, CALN1, CAMK2D, CAMK4, CAMKK2, CAMTA1, CAP2, CAPN2, CAPRIN2, CARD16, CARD6, CARD9, CASP1, CASP4, CASP7, CBLN4, CCDC102A, CCDC148, CCDC160, CCDC9, CCKAR, CCN4, CCNA2, CCND3, CCSER2, CD200, CD37, CD4, CD40, CD47, CD63, CD7, CD74, CD99, CDA, CDC26, CDC42, CDC42EP4, CDH12, CDH8, CDK14, CDK2, CDK2AP2, CDKL5, CDKN2C, CEBPB, CEBPD, CEP41, CEP68, CEP83, CERS1, CES2, CFAP263, CFAP61, CGAS, CHEK2, CHIC2, CHML, CHMP3, CHORDC1, CHRM2, CHSY1, CIP2A, CKS2, CLASP2, CLCC1, CLCN3, CLDN16, CLDN5, CLDN7, CLEC18A, CLEC1A, CLEC2B, CLIC2, CLTC, CLU, CMTM3, COA7, COG1, COL19A1, COLGALT1, COQ6, COX10, COX11, COX15, COX18, COXFA4L2, CRPPA, CRYM, CSAG1, CSF1, CSRNP1, CSTB, CTF1, CXCL16, CXCL6, CXCR1, CXCR4, CYBA, CYRIA, CYRIB, CYSTM1, DBI, DCAF12, DCAF16, DCAF4L1, DCLK1, DDHD1, DDHD2, DDIT4, DDIT4L, DDX1, DEDD, DGKI, DHRS3, DHRS4, DHX33, DHX57, DIABLO, DIRAS2, DLG2, DLGAP1, DMAC2L, DMRTC1B, DMXL2, DNAAF9, DNAJB1, DNAJC16, DNAJC18, DNAJC27, DNAJC6, DNM1L, DNM3, DOCK3, DOCK6, DOK1, DOLK, DOP1A, DOP1B, DPP4, DPP9, DRAM1, DSE, DTWD2, DTX2, DYNC1I1, DYNC1LI1, DZANK1, E2F4, EAF1, EBI3, ECHDC3, EFCAB6, EFNA4, EFNB1, EIF4E, EIF4E3, EIF4EBP1, EIF4G3, EIF4H, ELF4, ELMOD1, ELOVL6, EML6, EMP3, EMX2, ENOPH1, ENTPD3, ENTREP1, EPB41L3, EPHA2, EPHA3, EPHA5, EPHB4, EPOR, EPS15, ERC2, ERICH6B, ESAM, EVA1B, EVC2, EXOC1, EXOC6, EXOC6B, EXOC8, EXOG, EYA2, EZR, F10, F11R, FAM107A, FAM131B, FAM167B, FAM43A, FAM86B2, FAM89A, FANCE, FBL, FBLN1, FBLN7, FBXO16, FBXO9, FBXW2, FCGRT, FES, FGF13, FGF17, FGR, FHIP1B, FKBP5, FKTN, FLT3LG, FNDC11, FOCAD, FOXD1, FOXD4L1, FOXF1, FOXF2, FOXJ3, FRAT2, FRMPD4, FSTL5, FTO, FXYD3, FXYD5, FYN, FZD2, FZD9, G0S2, G3BP2, GABRA1, GABRB2, GABRE, GABRG3, GABRR2, GAD2, GAGE10, GALM, GALNT11, GARNL3, GAS1, GAS7, GCNA, GDA, GDAP1, GEM, GFM1, GFPT2, GIMAP1, GIMAP2, GIMAP5, GJA4, GLCE, GLI1, GMFG, GNPTAB, GNRH1, GOLT1B, GPCPD1, GPER1, GPHN, GPR158, GPR4, GPR61, GPRASP1, GPRASP2, GPX1, GRIK2, GRIN2B, GRN, GRTP1, GSK3B, GSR, GSTA4, GTF2E2, GTF2H5, GYPC, GZMM, HACE1, HACL1, HAND1, HAPLN1, HAUS8, HCLS1, HCN1, HCRTR1, HDGF, HDHD2, HEBP2, HECW1, HECW2, HERC1, HERPUD1, HES7, HHEX, HHLA2, HIF3A, HIGD1B, HIVEP2, HK3, HLCS, HLX, HMG20A, HMGCS1, HMGN5, HMOX1, HOXC10, HP, HR, HS6ST2, HSBP1L1, HSD11B2, HSD17B7, HSD3B7, HSPA6, HSPB1, HSPB2, HSPB9, HTR2C, HVCN1, HYAL1, HYAL2, IARS1, ICA1L, ICAM2, ID3, IER2, IFITM5, IFT52, IFT54, IGFBPL1, IKZF1, IL15RA, IL17RB, IL17REL, IL18, IL2RG, IL4R, IL6R, ING1, INPP5D, INPP5F, INPPL1, IRAK3, IRF1, IRF3, ISYNA1, ITFG1, ITGA10, ITGB5, ITPKB, ITPRIP, JMJD6, KANK2, KAT8, KATNAL1, KCNE4, KCNH1, KCNJ15, KCNQ3, KCNQ5, KHDRBS2, KIF21A, KIF3A, KIFAP3, KIRREL2, KLF15, KLHL14, KLHL42, KLHL6, KRABD5, KRT5, L2HGDH, LAMB2, LAMP3, LANCL1, LANCL2, LAPTM4A, LAPTM4B, LARP4B, LATS2, LCN10, LCN6, LEF1, LETMD1, LGI2, LHX2, LMLN, LNPK, LONP2, LPO, LRP10, LRP12, LRPPRC, LRRC3, LRRC32, LRRC42, LRRC49, LRRC8B, LRRTM3, LSM10, LSMEM1, LTBR, LY96, LYRM7, MACROD1, MAD2L2, MAF, MAF1, MAFF, MAGEA12, MAGI3, MAK16, MAL2, MAP1B, MAP2K3, MAPK8, MAPK9, MAPKAPK2, MAPRE2, MARCHF3, MAS1, MASP2, MAX, MBTPS2, MCL1, MCM4, MDFI, MDH1, MED14, MED26, MED7, METTL18, METTL2A, METTL8, METTL9, MEX3A, MFN1, MFSD6, MGAT1, MIER2, MIGA1, MKNK2, MLKL, MLPH, MMP9, MNX1, MOB3A, MOB3C, MPIG6B, MPPED2, MPZ, MPZL2, MRAS, MRPL18, MRPL30, MRPS16, MRPS27, MRPS30, MRPS6, MS4A6A, MSH2, MSTO1, MSX1, MT1E, MT1F, MT1G, MT1M, MT2A, MTBP, MTCH2, MTMR4, MTMR7, MTMR9, MTPN, MTR, MUC1, MYCBP2, MYL12A, MYLK2, MYO1F, MYO5A, MYT1L, NAALADL1, NAGS, NALCN, NANOS1, NAP1L5, NAPB, NARS1, NAV3, NBEA, NCALD, NCF1, NCF4, NCR3LG1, NDFIP1, NDRG4, NDUFS1, NECAP1, NECTIN2, NEDD4, NEK10, NELFA, NEMP2, NETO2, NEU3, NEUROD6, NFATC4, NFE2, NFIL3, NFKB2, NFKBIA, NICN1, NID1, NINJ1, NIPSNAP1, NKX2-5, NLN, NMNAT2, NOS3, NOVA1, NPC1L1, NR1H3, NRCAM, NREP, NRIP3, NRN1, NRSN1, NRXN3, NTN4, NTPCR, NUAK1, NUP155, NUP93, NUPR1, NUTM2A, NUTM2D, NXN, NXPH2, NXT1, ODAD3, OLFM3, OPA1, OPCML, ORC3, OSBPL3, OTOGL, OTOS, OTP, OTULIN, OXR1, P2RY8, P3H2, P4HA1, P4HA2, PACSIN2, PAFAH1B1, PAFAH1B3, PAK1, PARD3, PARVG, PAX7, PBXIP1, PCBD1, PCDHA1, PCDHAC1, PCDHAC2, PCGF1, PCLO, PCOLCE, PCP4L1, PCSK1, PCYOX1L, PDE1A, PDGFRB, PDGFRL, PEAR1, PEG3, PER1, PERP, PFN2, PGF, PGGHG, PHETA1, PHF21B, PHF7, PHLDB3, PHYHD1, PIAS2, PIK3R5, PITX1, PJA2, PLA1A, PLAA, PLAUR, PLCB1, PLCB3, PLCD1, PLCL2, PLEKHB2, PLEKHO2, PLIN2, PLIN5, PLOD1, PLPP5, PLPP6, PMF1-BGLAP, PMS2, PNP, PNPO, PNRC1, PODN, PODXL, POLDIP3, POLR2H, POLR2J, POLR3B, POP1, POU4F2, PPBP, PPEF1, PPIC, PPM1E, PPM1H, PPM1L, PPM1N, PPP1CC, PPP1R12B, PPP1R13L, PPP1R3B, PPP2R2B, PPP3CB, PRCP, PRDM2, PREPL, PRICKLE3, PRKCB, PRKCE, PRKD2, PRLHR, PRMT2IP, PRMT6, PROSER2, PRPS1, PRRG4, PRUNE2, PRX, PSMB2, PSPC1, PTBP1, PTCD2, PTH1R, PTPRN2, PTPRR, PTTG1IP, PUS3, PXDC1, PXN, PYROXD1, RAB13, RAB20, RAB24, RAB29, RAB32, RAB3B, RAB3C, RAB3IL1, RAB40A, RAB41, RAB6A, RAB9B, RACK1, RAD51D, RAMP1, RANBP17, RAP1GDS1, RASGRF1, RASGRP1, RASGRP4, RASSF1, RBFOX1, RBFOX2, RBM17, RBM38, RBM45, RBM47, RBMS2, RBSN, RCAN2, RCC1, RCN3, RELA, REP15, REPS1, REPS2, RFC3, RFX2, RGS4, RGS7, RGS8, RGS9BP, RHBDF2, RHO, RHOC, RHOQ, RIC3, RILPL2, RIMS1, RIN3, RINT1, RIPOR3, RIT1, RNASE6, RNASEH2C, RNASET2, RNF135, RNF14, RNF170, RNF7, RNMT, ROBO2, RPGRIP1L, RPH3A, RPL13, RPL13A, RPL18A, RPL27, RPL34, RPL36, RPL8, RPLP1, RPS11, RPS16, RPS17, RPS3, RPS8, RREB1, RSAD1, RSPH3, RSRC1, RTCA, RTN4, RUFY1, RUFY2, RUFY3, RUNX3, RUSF1, RWDD2B, RYR2, S100A11, S100A12, S100A4, S100A6, S100A7, S1PR3, SAFB2, SAMD12, SAMHD1, SANBR, SASH1, SAT1, SCFD2, SCLT1, SCN2A, SCN2B, SCN8A, SCOC, SCRN3, SDAD1, SDHC, SEC61A2, SEH1L, SELENBP1, SEMA3E, SEMA3F, SERAC1, SERF2, SERINC3, SERPINH1, SERTAD1, SERTAD3, SERTAD4, SESN2, SFXN2, SGIP1, SGTB, SH2D3A, SH2D4A, SH3TC1, SHOX2, SIAH3, SIPA1, SIRPB2, SIRT5, SIX4, SLA, SLC15A3, SLC16A14, SLC19A3, SLC23A2, SLC24A2, SLC25A15, SLC25A16, SLC25A40, SLC25A48, SLC30A9, SLC32A1, SLC35B4, SLC37A3, SLC38A2, SLC39A10, SLC39A12, SLC39A9, SLC3A2, SLC43A1, SLC43A3, SLC4A11, SLC4A8, SLC50A1, SLC52A3, SLC5A3, SLC6A12, SLC6A13, SLC6A5, SLC7A14, SLC7A2, SLC7A9, SLC8A3, SLCO4A1, SLFN11, SLITRK1, SMAGP, SMCO4, SMIM14, SMIM17, SMIM3, SMOX, SMPD2, SMTN, SNAP23, SNAP25, SNRPA, SNX4, SOAT1, SOCS3, SORCS3, SORL1, SOX2, SPAG5, SPATA31H1, SPDYE3, SPECC1L, SPG21, SPHKAP, SPINK8, SPMIP10, SPR, SQOR, SRARP, SRD5A1, SRGN, SRPX2, ST6GAL2, STAM, STAMBPL1, STARD10, STARD8, STAU2, STEEP1, STIP1, STK38, STOX2, STS, STX11, STXBP2, STXBP5L, SUCLA2, SV2B, SVOP, SWAP70, SYK, SYNJ1, SYT1, SYT11, SYTL4, SZRD1, TAB3, TAF3, TAGLN2, TAL1, TARBP1, TASP1, TBC1D2B, TBC1D9, TBX15, TBX3, TBX6, TBXAS1, TCEA3, TCEAL9, TCF15, TCF7L1, TCIRG1, TCP11L1, TDRKH, TEAD2, TECTA, TENM3, TENT5A, TENT5C, TES, TFCP2, TGFB1, TGFBR3, TGIF1, TGIF2, THNSL1, TIMM23B, TIMM8A, TLE1, TLE3, TLR2, TLR5, TLR8, TM4SF1, TM4SF18, TMC8, TMEFF1, TMEM100, TMEM121B, TMEM150A, TMEM169, TMEM176A, TMEM176B, TMEM213, TMEM44, TMEM71, TMEM86A, TMEM92, TMOD2, TMT1A, TMT1B, TMX4, TNFRSF10A, TNFRSF10B, TNFRSF10D, TNFRSF12A, TNFRSF1A, TNFRSF1B, TNIP2, TOMM20, TOMM70, TOR4A, TOX4, TP53I3, TPD52L1, TPST2, TPT1, TRAM1L1, TRAPPC13, TRIM36, TRIM37, TRIM4, TRIM44, TRIM45, TRIM5, TRIM66, TRIM67, TRIM8, TRIM9, TRIP10, TRIP4, TRMT112, TRMT9B, TRPC1, TSC22D3, TSPO, TSPYL5, TTC3, TTC38, TUBA1C, TUBAL3, TXNDC9, TYROBP, TYRP1, UBALD2, UBAP1, UBE2N, UBLCP1, UBP1, UBTD1, UCHL5, UCK2, UCN2, UIMC1, ULK2, UNC119, UNC79, UNC80, UNG, UQCC1, UQCC3, USF2, USP13, UST, UXT, VAMP5, VAPB, VASP, VAT1, VENTX, VEZT, VMO1, VPS41, VPS50, VPS8, VSIR, VSNL1, VTA1, VWC2, WBP1L, WDR12, WDR31, WDR45, WDR47, WDR7, WDR77, WDR88, WNT1, WNT6, XKR4, YWHAB, YWHAZ, ZC3H12A, ZDHHC23, ZFP2, ZFP28, ZFP36L2, ZFP69B, ZKSCAN4, ZKSCAN7, ZMYND8, ZNF132, ZNF135, ZNF136, ZNF169, ZNF222, ZNF233, ZNF236, ZNF25, ZNF26, ZNF334, ZNF382, ZNF385D, ZNF395, ZNF418, ZNF438, ZNF441, ZNF449, ZNF470, ZNF484, ZNF511, ZNF544, ZNF554, ZNF587, ZNF596, ZNF69, ZNF768, ZNF780B, ZNF782, ZNF839, ZNF843, ZNF860, ZRSR2, ZSCAN1, ZYG11B

Column: fnmol-10-00430.nxml--Symbol
Caption: RRA as most highly ranked across all three gene lists are reported in Table **2**  Top ranked RRA genesENSG00000272403SPRDDIT4TRIP10TNFRSF10DPRMT6GPSM3GPCPD1GPR4NFKBIA
Genes (9): DDIT4, GPCPD1, GPR4, GPSM3, NFKBIA, PRMT6, SPR, TNFRSF10D, TRIP10
